Paper: PMC5479548
Gene lists read by software from the paper's tables and supplementary files (Rummagene). Names were converted to human gene symbols, whatever the organism studied; row order is not kept.

Column: pone.0179629.s002.doc-0-Gene
Caption: from 5 to 13, out of a possible score of 13 (Table 1 and **S2 Table**)  Characteristics of the studies included in the systematic review.(DOC)  Click here for additional data file
Genes (41): PSMB9, EFHC1, KCNJ10, CHRNA4, LGI4, GABRB3, ALDH5A1, HLA-DMB, MVP, KCNQ2, ABCB1, ABCG2, CLOCK, BRD2, KCNJ6, KCNJ3, GABRG2, GABRB2, GABRA1, CHRFAM7A, PER3, EFHC2, GLRA3, GJD2, HLA-DOB, MAST4, GRM4, CHRM3, CACNA1A, BSN, KCNQ3, PAX6, PER2, GABRD, GABRA5, MAOA, HLA-DOA, GABRA6, CPA6, ATP1A3, GABBR1
